Paper: PMC3937043
Source: Rummagene, which extracts columns of genes from supplementary tables. Genes are given as human symbols even where the study used another organism, and not in the table's order.

Column: 1297-9716-45-16.nxml--Gene_symbol
Caption: burst of SCC in milk, mammary tissue samples collected at slaughtering on goats at **3**  Changes in expression of some innate immune genes in the mammary gland parenchyma (MG) and in microdissected MEC, relative to non-infected tissue and non-infected microdissected MEC at 30 hpi, respectivelySAA3SERPINA1TLR2PTX3IL-8TNFαCCL4S100A12IL-1β
Genes (30): ALOX5AP, BCL2A1, CCL2, CCL4, CLEC4E, CTSZ, EGR1, EGR3, FCGR3A, FOS, IER3, IL18BP, IL1RN, IL2RG, MT1A, PDE4B, PECAM1, PTX3, RGS2, RRAD, S100A12, SBNO2, SDS, SERPINA1, SLC2A3, SOCS3, SPI1, SRGN, TNFAIP6, TXNIP

Column: 1297-9716-45-16.nxml--Target_genes
Genes (5): CCL4, PTX3, S100A12, SERPINA1, TLR2
